Paper: PMC11427531
Gene lists read by software from the paper's tables and supplementary files (Rummagene). Names were converted to human gene symbols, whatever the organism studied; row order is not kept.

Column: 10528_2023_10643_MOESM2_ESM.xlsx-sheet1-Supplemental_Table_2_DEGs_in_EC_vs_LC
Genes (107): ADCY8, AOX1, ARX, ASPNAT, BCAN, BCHE, BLK, C7, CAB39L, CARMIL3, CASP6, CCKBR, CEP55, CFAP99, CHIA, CHRM2, CLRN2, CNIH3, COL9A1, CORIN, CORO6, CPNE7, CRLF2, CYRIA, DCT, DNAJC6, DYNC2LI1, DYNLT2, ENPEP, ETV7, EYA2, FABP4, FGF22, FN3K, GABRA5, GAP43, GRIA4, GRIK2, HRH1, HSD3B1, IL20RB, IQUB, IRF4, ITGBL1, IYD, KCND2, KCNS1, KCTD4, KERA, KIAA1143, LRIT1, LRRN3, LYAR, LYG2, MEIOB, MTMR7, MYF5, NKAIN3, NMNAT3, NOG, OGFRL1, OMD, OPRL1, OTX1, PAQR8, PDZK1IP1, PLCXD3, PLEKHG7, POT1, PROK2, PTGDS, PTGFR, RAMP3, RLBP1, RXRG, SAXO2, SCN11A, SLAMF8, SLC24A4, SLC35G1, SLC5A11, SLC5A9, SLC7A14, SOCS2, SPINK6, SPP1, SSTR2, ST8SIA6, STC2, STK32A, STX2, SUSD3, SYNDIG1L, TARP, TBX19, TMEM132E, TMEM158, TMEM61, TNR, TOX3, TRPM3, UFM1, UGGT2, UPK1B, WNT2, WNT8A, ZFPM2

Column: 10528_2023_10643_MOESM3_ESM.xlsx-sheet1-Supplemental_Table_3_DEGs_in_EH_vs_LH
Genes (343): ABRAXAS1, ACKR4, ACSL5, ADGRD1, ADGRG2, AGMO, AGRP, AGT, ALK, ALX3, AMACR, ANGPTL2, ANGPTL5, ANGPTL7, ANKEF1, ANO4, ANO6, ANXA1, AQP4, AQP5, AQP9, ARHGEF33, ASPA, ASPN, ASPNAT, ASRGL1, ASTN1, ATP12A, ATP13A4, B4GALT6, BAG1, BDKRB1, BDKRB2, BNIP2, BRMS1L, C12orf75, C5, CACNA2D3, CACNG1, CACNG5, CALCA, CALM2, CAPN3, CAPN6, CAPN9, CAV2, CAV3, CBLN1, CCDC112, CCDC125, CCDC66, CCDC91, CCNC, CCR4, CD109, CDC14B, CDC37L1, CDH17, CDH22, CEP162, CEP44, CEP78, CERS6, CETP, CFAP57, CHIA, CHRNB3, CLDN16, CNGA2, COCH, COL28A1, CORIN, CPA6, CPNE7, CREG1, CRYGS, CSMD1, CTXN1, CTXN2, CYP1A1, CYP2C18, CYP2R1, CYRIA, DCAF17, DCT, DHRS7C, DNAAF1, DNAH8, DNTT, DOCK9, EAF2, EBF2, EEF1A2, ELOC, ELOVL3, ELOVL4, EMB, ENO4, ESR2, EXOC6, EXTL2, EYA2, F2RL2, F3, F8, FAM13C, FAM180A, FAM185A, FAM43B, FAP, FER, FERRY3, FGF7, FGL1, FGL2, FOSB, FRA10AC1, GABRA3, GABRA5, GATA6, GATM, GCG, GDAP1L1, GDF7, GHRL, GJA9, GLMN, GLRX5, GNAI1, GNAT3, GOLT1B, GPC3, GPR34, GRIA4, GRIK2, GRM4, GUCA1C, GUCY1A1, GULP1, GYPC, HAL, HAND2, HDAC11, HERPUD1, HHIPL2, HJV, HMGN1, HPGD, HS3ST1, HSD17B3, HSPA5, HSPA8, HSPH1, HTR6, IFIH1, IL15, IL18, IL1R1, IL20RA, INA, IRF4, ISCA1, ISLR2, ITGB1BP2, ITPRID1, JMJD6, KATNBL1, KCNA3, KCNC2, KCNH7, KCNIP4, KCNK18, KIAA1143, KLHL30, KRT75, LHCGR, LMBRD1, LRPAP1, LRRC17, LRRC61, LRRFIP2, LYAR, LYRM7, LYVE1, MAB21L1, MAMDC4, MCEE, MCOLN2, MEOX2, MFSD12, MGAT4D, MLKL, MLNR, MMP13, MMP27, MMRN1, MPHOSPH6, MRC1, MSANTD1, MSH4, MYL1, MYOD1, NCAM2, NCAN, NDNF, NEK10, NEK5, NMNAT3, NMRK1, NOL8, NR4A3, NRG2, NTF3, NTM, NUCB2, NXNL1, OGFRL1, ONECUT3, OVCH2, PAH, PAIP1, PAK1IP1, PARN, PCARE, PCGF3, PCMTD1, PDCD10, PDIA2, PIRT, PLAC9, PNLDC1, PNPLA4, POSTN, PRLHR, PRLR, PROKR1, PROS1, PRPH, PRRG4, PRTFDC1, PTGDS, PUM3, QPRT, RAB18, RAB33A, RAP1B, RASGRF2, RBP3, RBP7, RD3L, RHO, RIMBP2, ROS1, RPAP3, RSRP1, SAMTOR, SCN11A, SCN4A, SCN9A, SERPINB10, SERPINB11, SH3YL1, SHISA6, SHOC1, SIDT1, SIM1, SLC13A1, SLC15A1, SLC16A3, SLC17A9, SLC18A3, SLC2A11, SLC39A8, SLC40A1, SLC46A2, SLC4A11, SLC5A1, SLC5A8, SOX14, SOX8, SPAG17, SPAM1, SPEF2, SPP1, SPTLC1, SRFBP1, SSB, SST, STK32A, STMN3, STX19, STX2, SUB1, SUSD3, SYPL2, TAFA5, TBC1D19, TBCA, TBX4, TC2N, TCP11X2, TESMIN, TEX9, TF, TGM4, TIMM21, TLR3, TM9SF3, TMEM117, TMEM121, TMEM128, TMEM144, TMEM158, TMEM18, TMEM192, TMX3, TNNT2, TRIM55, TRIM63, TRIM67, TRIM71, TTC24, TTR, TWF1, TXLNB, UBE2D3, UBE2V2, UBL3, UFM1, UGT8, UNC45B, UQCRB, VGLL1, VGLL2, VIL1, VIPR2, VSTM2B, WNT2, WNT2B, WNT8B, YAF2, YIPF7, ZNF518A

Column: 10528_2023_10643_MOESM5_ESM.xlsx-sheet1-Unnamed_2
Genes (30): AKAP19, AKR1D1, ANAPC5, ASAP3, ASS1, CAPN6, COL14A1, DNAJA4, DNMT3A, FERMT1, FETUB, HSP90AA1, HSPH1, ITGA1, KIF16B, LGALS1, LYVE1, MARCKSL1, MIX23, MPP1, NPM3, PMPCA, POP4, PXYLP1, RAB38, SMG1, STX1A, TOR1AIP2, TTC21B, WDR45B

Column: 10528_2023_10643_MOESM6_ESM.xlsx-sheet1-Unnamed_2
Genes (94): ABCA8, ACBD7, ACOX2, ADA, AHNAK2, AKR1D1, ALCAM, ALOX15B, ANXA2, ANXA4, BUD23, CABIN1, CAPN6, CD9, CDK1, CDK2, CENPN, CHL1, CKMT1B, COG3, COL14A1, CRABP1, DES, EMP2, ENPP2, ENPP3, ETV3, FEN1, FGL2, GATC, GGA1, GLB1, GRPEL2, GRSF1, HADHA, HDAC3, HMGCS1, HNRNPA1, HRG, ISYNA1, KAT2A, KRT24, LARP1B, LIG1, LRRC17, LUM, LUZP1, LVRN, MCM4, MEAF6, MKI67, MSH2, MYH11, MYL12A, NCAPG, NOB1, NRBP2, OGN, PBK, PDLIM3, PDLIM7, PLBD1, POLR2E, POSTN, PPIL3, PRDM11, PSME3IP1, PTGR1, PTMA, PTPN9, QTRT2, RRP7A, S100A10, SBNO1, SERPINB2, SMOC1, SMURF2, SPECC1L, SRXN1, SSU72, SULT1E1, SUV39H1, TAGLN, TANGO2, TGFBR3, TIAM1, TIMM23B, TPM1, TRIM67, VILL, VMO1, WDR4, XYLT1, ZNF536
